Paper: PMC10566143
Source: Rummagene, which extracts columns of genes from supplementary tables. Genes are given as human symbols even where the study used another organism, and not in the table's order.

Column: 12931_2023_2536_MOESM5_ESM.xlsx-Sheet1-Unnamed_2
Caption: a > eightfold upregulation of the gene encoding Pro-Platelet basic protein [PPBP] (FDR < 0.0**5**)  Additional file 5: Table S4. List of differentially expressed genes that met p-value < 0.01 among those with Probable or Definite UIP pattern of ILA as compared to those without ILA
Genes (99): ABL1, ACVR1B, ADIPOR1, ALAS2, AMOT, ANKRD16, ANKRD22, ARMC5, ATP6V1C1, C1R, CAPN13, CCND1, CDYL, CHPT1, COQ2, CWC15, CYP2C18, DCAF12, DDIAS, DEFA1, DHRS9, DLGAP4, DUS2, EIF2B3, EPB41, EPHB3, EVA1A, EXOC1, FABP5, FAM222B, FAM90A1, FAR2, FBXO7, FGFBP1, FIG4, FKBP1A, FOXO3B, GK3, GNG7, GYPC, HBG2, HEMGN, HP, HS3ST3B1, JPH3, KCNH6, KLC2, KLK10, KREMEN1, LACTB, LARGE2, LLGL1, LYAR, MAD2L1BP, MLST8, MRPL30, MRPS17, MTERF3, NEIL3, NEURL1, NLE1, NRIP3, P3H2, PEX5, PFDN1, PMF1-BGLAP, POC5, PPBP, PRKD2, PTDSS2, PTPRR, RAD18, RAP2A, RBM34, RIOK3, SARDH, SFRP1, SHB, SHC4, SIDT1, SLC16A2, SLC4A1, SPMIP8, STRADB, SWT1, TBCD, TIGAR, TMEM108, TNC, TPMT, UBE2E2, USP20, VEGFC, VRK2, WDR53, ZCCHC9, ZNF200, ZNF319, ZNF597

Column: 12931_2023_2536_MOESM4_ESM.docx-0-Gene_ID
Caption: no UIP (n = 35) and those without ILA (n = 162) (Additional file **4**)  Additional file 4: Table S3. List of differentially expressed genes that met p < 0.01 among those without probable or definite UIP pattern of ILA as compared to those without ILA
Genes (48): ABAT, ABCG2, ADIPOR2, ALK, ALKBH2, ANKRD22, ATP1B3, BEX5, CCDC73, CLEC18A, CTBP2, FAAP24, FAM86B1, FCGR2B, FNIP1, FOXI1, GBP2, HSD17B7, IL3RA, ITGB1BP2, KATNBL1, LGALS9B, LNP1, LOXHD1, LSAMP, MAJIN, MYT1L, NOD2, NQO2, NRG2, NSMAF, OGFRL1, OR6A2, PROSER2, PRRG3, PSTPIP2, SERPINF1, SGTB, SLAMF7, SLC2A6, SLC6A1, STAC, SUSD2, TMCC3, TPM1, UCP2, USPL1, ZKSCAN4

Column: 12931_2023_2536_MOESM4_ESM.docx-0-Gene_Symbol
Genes (49): ABAT, ABCG2, ADIPOR2, ALK, ALKBH2, ANKRD22, ATP1B3, BEX5, CCDC73, CLEC18A, CTBP2, FAAP24, FAM86B1, FCGR2B, FNIP1, FOXI1, GBP2, HSD17B7, IL3RA, ITGB1BP2, KATNBL1, LGALS9B, LNP1, LOXHD1, LSAMP, MAJIN, MYT1L, NOD2, NQO2, NRG2, NSMAF, NXF2, OGFRL1, OR6A2, PROSER2, PRRG3, PSTPIP2, SERPINF1, SGTB, SLAMF7, SLC2A6, SLC6A1, STAC, SUSD2, TMCC3, TPM1, UCP2, USPL1, ZKSCAN4

Column: 12931_2023_2536_MOESM3_ESM.xlsx-Sheet1-Table_S2_List_of_differentially_expressed_genes_that_met_p-value_0_01_among_those_with_ILA_as_compared_to_those_without_ILA
Caption: those without ILA (n = 162) (Additional file 2: Fig. S1 and Additional file **3**)  Additional file 3: Table S2. List of differentially expressed genes that met p-value < 0.01 among those with ILA as compared to those without ILA
Genes (85): ABAT, ABCG2, ABHD12B, ALK, AMOTL2, ANKRD22, ARHGAP40, ARHGAP44, ARPC2, ATP2B1, ATP6V1C1, BCAT1, BEX5, CA10, CACNA2D2, CCDC73, CD44, CLEC18A, CLEC4A, DEFA1, ETFA, FABP5, FAM131A, FAM86B1, FCGR2B, FNIP1, FOXI1, GBP2, HGF, HPX, HSD17B7, HUNK, HYCC1, IL3RA, ISY1, IVNS1ABP, JPH3, KATNBL1, LACTB, LDLRAD2, LHFPL2, LRRK2, LSAMP, MAJIN, MAN1A1, MOCS1, NALF2, NLRX1, NQO2, NRG2, NRIP3, NSMAF, NT5DC3, OGFRL1, OSBPL11, PLAU, PLEK, POU6F2, PROSER2, PTGER3, RBM3, RNF13, RPH3AL, SERPINF1, SGTB, SHROOM2, SLAMF7, SLC6A1, SRARP, STAC, SUSD2, SWT1, TASL, TMCC3, TMEM108, TRIM3, UBE2E2, USP15, USPL1, VASP, WASF3, WBP4, WWTR1, ZDHHC6, ZNF200

Column: 12931_2023_2536_MOESM3_ESM.xlsx-Sheet1-Unnamed_2
Genes (87): ABAT, ABCG2, ABHD12B, ALK, AMOTL2, ANKRD22, ARHGAP40, ARHGAP44, ARPC2, ATP2B1, ATP6V1C1, BCAT1, BEX5, CA10, CACNA2D2, CCDC73, CD44, CLEC18A, CLEC4A, DEFA1, ETFA, FABP5, FAM131A, FAM86B1, FCGR2B, FNIP1, FOXI1, GBP2, HGF, HPX, HSD17B7, HUNK, HYCC1, IL3RA, ISY1, IVNS1ABP, JPH3, KATNBL1, LACTB, LDLRAD2, LHFPL2, LRRK2, LSAMP, MAJIN, MAN1A1, MOCS1, NALF2, NLRX1, NQO2, NRG2, NRIP3, NSMAF, NT5DC3, NXF2, OGFRL1, OSBPL11, PLAU, PLEK, POU6F2, PROSER2, PTGER3, RASSF5, RBM3, RNF13, RPH3AL, SERPINF1, SGTB, SHROOM2, SLAMF7, SLC6A1, SRARP, STAC, SUSD2, SWT1, TASL, TMCC3, TMEM108, TRIM3, UBE2E2, USP15, USPL1, VASP, WASF3, WBP4, WWTR1, ZDHHC6, ZNF200
